Paper: PMC12131019
Gene lists read by software from the paper's tables and supplementary files (Rummagene). Names were converted to human gene symbols, whatever the organism studied; row order is not kept.

Column: mmc4.xls-RNA-seq-Unnamed_7
Genes (213): HMGN2, FAXDC2, MYBL2, CCN3, MXI1, CASS4, HVCN1, CASP7, ZHX1-C8orf76, ZFP36L2, ANLN, PSAT1, TIGD3, MEGF6, CCNA2, CCNA1, CENPA, AAGAB, NDC80, GGH, CAPN5, ANK1, GINS1, CEP55, MCM10, ANKH, MARCHF9, TBC1D25, ARMCX3, HJURP, MYH11, TPX2, MFSD2B, C4orf33, CCNB2, VWCE, TSPAN5, ZWINT, JCHAIN, BIRC5, NUF2, CTSL, AMPD2, MELK, SULF2, PLAAT2, H2BC5, CD177, ZNF395, FCMR, NEK2, IGLL5, DDX52, PLEKHG3, BRCA2, ACACB, PCLAF, SKI, MZB1, NUSAP1, EMC7, USP18, KCTD14, CKS1B, RUMY1, EPB41, RTCA, PLEKHB1, CFAP45, YBX3, MRC2, NLRP1, SPTB, PLAC8, GINS2, UBXN6, CDCA5, HMMR, KIF2C, CDK1, CDC25A, ASCC2, NASP, GPR146, RTN1, CABP4, KIF4A, UBE2T, UBE2J1, CNNM3, SPC25, KIF23, ETF1, PSMA5, FABP5, BCAM, NDUFAF1, TTK, TMOD1, LOC102723750, MTHFD2, CCDC90B, FANCL, CYFIP2, HAGH, PTTG1, BRCA1, SLC4A1, C8orf76, UBE2C, KLC3, PHOSPHO1, MYADM, CASP3, CAMK1D, TMX1, PSMF1, THOC7, GNAZ, OSBP2, IGF2BP2, SLC25A39, TOP2A, ZDHHC19, IFI27, NFIX, POLQ, MCEMP1, INTS12, TSPAN18, PTGDR2, DUSP5, CBX7, ATOX1, RRM2, PLGRKT, GARRE1, TARS1, CDCA2, CABIN1, CKAP2L, SAMSN1, SNCA, FAM117A, DMTN, GNA12, PCMT1, ELL2, UBE2A, C1GALT1C1, COQ8A, GTF2E2, CDC6, FBXO7, RUMY4, CCNB1, CD38, DTL, RUMY2, PLXNA2, CDC45, CIITA, RPS6KA5, ADIPOR1, GMNN, HESX1, STRADB, KNL1, POMP, GYPC, CCDC32, MIMS2, SLC6A8, RUMY3, TYMS, CENPE, TCTN1, SKA3, MICAL2, ESCO2, TRIM58, HBQ1, RANBP10, BUB1, ABRACL, SHCBP1, POLL, GYG1, KCNH2, DLGAP5, RHEB, MASTL, ELOC, DEPDC1, OR2W3, CASTOR2, TTC9, MFF, CLSPN, NCAPG, IGL, BAG6, TNFRSF17, SKA1, TIMMDC1, ASPM, DELE1, PBK, MMADHC, BMAL2, TIPRL, TXN, TPCN1

Column: mmc5.xls-network-GENE; mmc5.xls-type-Term
Genes (247): ADRA2B, GSK3B, PPARA, ADRB1, F3, MDM2, TNF, LACTB, COL1A1, NCF1, MPO, IL1B, CASP3, HSPA5, POR, HERC5, PON1, EIF6, RUNX2, CTSD, HAS2, MAOB, GJA1, NFE2L2, ESR2, HMOX1, CYP3A4, ITGB3, GNRHR, SPP1, VCP, PTEN, BCL2L1, CDKN1A, GABRA1, CALM1, HSP90AA1, NOS3, TPSAB1, XDH, EGFR, ACACA, BACE1, PGR, ADRA1D, PRKACA, VEGFA, FN1, IL6, RAF1, OPRM1, E2F2, F10, IRF1, ALOX5, CRP, HTR2A, MAOA, F2, NFKBIA, AR, CHRNA7, CYP1A2, CCND1, E2F1, ESR1, PCOLCE, GJB1, SOD1, PSMD3, MMP3, RUNX1T1, IKBKB, ADRB2, ERBB2, HSPB1, CXCL2, BCL2, IFNG, PARP1, CHUK, TEP1, RASA1, INSR, SLC2A4, NKX3-1, PTGS2, PIK3CG, OPRD1, CACNA2D1, AHSA1, PPARG, VCAM1, PRKCA, PLAU, CA2, GSTP1, EDN1, CRH, SLPI, DIO1, MYC, ODC1, MMP2, KDR, TYR, SCN5A, PTGER3, TOP2A, CHRM3, HTR2C, FOS, ERBB3, ACP3, MMP9, PLAT, THBD, ADCY2, GSTM1, CHRM4, GNRH1, AKR1C3, RB1, NCOA2, CHRNA2, CXCL11, KCNMA1, RELA, IL2, CCL2, FASN, GABRA3, NR3C1, CLDN4, CHEK1, MRPL58, NUF2, RXRA, IL1A, PTGS1, PPARD, PARP4, ADRA2A, ADRA1B, AKR1B1, CCNB1, GABRG3, SELE, SLC6A3, GABRA5, NR1I2, MCL1, CXCL8, CDK4, IGFBP3, AHR, ADRA1A, GRM1, HK2, PRKCD, NQO1, NPM1, MAP2, EGF, DRD5, SLC6A2, DRD1, BIRC5, BMPR2, DCAF5, IGF2, MUC1, GABRE, CHEK2, NR3C2, MAPK8, PRKCB, SULT1E1, MET, HTR1A, IL4, GABBR1, DUOX2, HSF1, NPEPPS, CYP1B1, PYGM, CXCL10, NR1I3, MAPK1, CTRB1, ICAM1, ABCG2, LTA4H, ADRA2C, SERPINE1, GABRA2, TOP1, XIAP, BBC3, CASP7, DRD2, TGFBR1, HTR1B, CD40LG, ADH1C, ECE1, ELK1, CHRM2, EDNRA, F7, GSTM2, AKT1, CASP9, CCNA2, BAX, CALCR, KCNH2, MGAM, CHRM1, RXRB, PTGES, CYP1A1, RASSF1, MMP1, HTR3A, PCNA, CHRM5, STAT1, TP53, HIF1A, CASP8, CDK2, IL10, PDE3A, CDKN2A, NCOA1, MAPK14, GRM5, JUN, STAT3, ALDH3A1, SLC6A4, CAV1, NOS2, ACHE, PIM1

Column: mmc6.xlsx-Sheet1-Unnamed_0
Genes (5): TNF, IL10, IL6, IL1B, GAPDH
